Paper: PMC9280037
Source: Rummagene, which extracts columns of genes from supplementary tables. Genes are given as human symbols even where the study used another organism, and not in the table's order.

Column: Table1.DOCX-0-Primer_name
Caption: Click here for additional data file
Genes (12): HSD3B1 SDC1 GATA3 MMP2 CYP19A1 ITGA5 CGA HLA-G ITGA1 FGF8 GAPDH KRT7
